Gene lists read by software from the paper's tables and supplementary files (Rummagene). Names were converted to human gene symbols, whatever the organism studied; row order is not kept.

Genes (6): MBNL1, QKI, RBFOX1, RBFOX2, RBM20, RBM24
Column: v1.xml-Table_2-RNA-binding_protein

Paper: PMC13533571
